Gene lists read by software from the paper's tables and supplementary files (Rummagene). Names were converted to human gene symbols, whatever the organism studied; row order is not kept.

Genes (197): KLRC2, CXCL6, SLC24A2, TAS2R8, KCNJ5, BCL2L10, MASP1, NRXN1, EPHB4, TREM1, CABP7, LYZL6, MTUS1, IL2, GPR88, LIPF, MMP1, ATP1B2, GJA1, PPP1R14C, SLC6A16, NPEPL1, SOX4, GRB10, POSTN, GAL3ST3, GPNMB, FGF1, TECTB, ARHGAP24, GCM2, INSR, IL21, GRM1, CCL8, OLFM3, MAGEB3, FN1, RIT2, AQP4, AREG, COL4A1, PCDHB8, PCSK6, ZNF488, PTK7, EGFL6, TSGA13, ESM1, DLG3, NFE2L3, ZFY, SCN1A, ITGAV, SPP1, SLCO1A2, PFKFB2, IL1A, CLDN1, CYP11B2, AVIL, RCN2, SCN10A, DIAPH3, ZNF354A, PNLIPRP1, LRP4, KLHL1, SLC36A1, PTPRF, TUSC3, HCRTR2, PLXNA1, IL23A, SH3GL2, CLCA4, MMP15, TNFRSF11A, LRCH3, TRIM37, GHR, COL1A2, PCDHB6, EIF1AY, FBXL17, RBBP8, FOXM1, MYO3A, FABP2, TNNT1, USP26, HOXA10, CCL7, ADAM18, SSTR2, TNFAIP6, APLN, SPINT3, GUCY2F, GPR15, KIF1A, COL17A1, SLC11A1, ARSF, BMP15, OPCML, VLDLR, MC5R, F2RL3, GNG3, COL5A1, DKK1, VRK2, CHST3, ABCD2, MSH4, KREMEN2, TRPA1, KBTBD3, CD209, DNAJC6, CTNNA3, PF4, IFIT3, CRH, TTLL2, ASPN, AQP9, KLK13, PLS3, C1QTNF2, DMRT3, PDE7A, GPC1, CXADR, ATP8B4, THBS4, ARNT2, PTGS2, CYSLTR2, SPARC, HOXA9, OR2S2, MEST, SPO11, VGLL2, FGF17, SLC4A9, SULT4A1, KCTD3, TNFSF18, TAS2R7, UBQLN3, TEAD4, PLAU, GPR50, SLC2A13, NR5A1, USP29, LDHAL6B, COL10A1, DSC2, SNAI2, ESRRG, WNT10B, SLC8A1, DSP, GJB5, OLFM4, BTNL8, OTC, PPEF1, LAPTM4B, MMP3, AMOTL1, VAPA, MMP27, DMC1, OR12D3, RACGAP1, TMOD2, GPR143, TUFT1, WNT8A, ADAM23, ACOXL, COL4A5, OR5P2, FHL5, MDM2, ASB9, MMP20, COL21A1, RCN1, IL31RA, MC2R, CLDN16
Column: DataSheet_3.xlsx-deg-up-40290-symbol

Genes (299): CCL7, DHRS2, ITLN2, IL13RA2, ANKRD22, IFI44L, FGFBP1, CARD18, GARIN1B, COL22A1, PCSK6, IFNG, L3MBTL4, LYLDT1, PGLYRP4, NRTN, FOSL2, GAD1, GARIN5A, AGRN, TREM2, DSC3, WNT4, PSAT1, IFIT1, PTGS2, LHX2, VIL1, IRX2, PBK, FOXM1, TEX19, COL4A5, WNT5A, FJX1, S100A8, PLA2G3, CSAG1, IGFL2, KRT16, CKAP4, ATF5, NHSL1, STEAP3, IGSF9, SLC28A3, CALN1, SCNN1G, FAP, CLSTN2, COL5A1, AQP9, PKP1, FBXO39, BMP8A, AJUBA, ADCY10, FCGR3A, COL6A6, LRP4, CXCL9, IFIT3, HOXC8, SUCNR1, GJB6, ICAM5, TRIML2, PXDN, DSG2, HOXA10, SERPINE1, PLAC1, STC2, ITGB6, KLK7, MARCO, LAMA1, PTPRR, CXCL5, DLX4, PPP2R2C, TM4SF19, POU2F3, CXCL11, MMP13, SDS, C6orf141, CYP3A7, HOXC9, NOX4, ISG15, ADM, MSR1, NRXN1, COL1A1, PLAU, TMPRSS11E, CCL8, PRLR, MEGF10, CCR8, FOXL2, HES2, UMODL1, HOXB9, S1PR5, MMP12, IBSP, EGFL6, DSCAM, COL11A1, FSTL4, LAMB3, CEACAM19, KCNJ6, SLC6A15, TUBB3, SPRR2G, CLEC5A, TEX11, GREB1, LEMD1, WNT2, IL23A, PHF21B, DEFB4A, GZMH, SHROOM2, SOX4, GPR84, NEURL3, MFAP2, PRRG4, C3orf80, MEGF11, TFAP2A, ONECUT2, CXADR, SPOCD1, RIMBP2, PLEK2, CYP27B1, SORD, COXFA4L3, GJB2, MDK, ITGA11, TNFAIP6, OSM, WDR72, LGALS7B, SOD2, HOXB13, DIRAS3, KRT5, FERMT1, CSF2, S100A7, PTPN14, CNTNAP2, POSTN, GPR143, ZP4, MSX2, LUZP2, PLAUR, B4GALNT4, DSG3, ALOX15B, MMP1, FCGR3B, OLR1, HCAR3, TNFRSF12A, CST1, HSPA4L, PMAIP1, SIM2, MMP11, MANEAL, PCDH19, EDN2, COL2A1, LAD1, OASL, TNFSF15, TREM1, RTP3, NOXO1, EXO1, ABCA12, IL1A, IL1RN, CYP3A4, CYP3A5, TSPEAR, PAQR6, PSTPIP2, CPS1, HS3ST4, MEX3A, DAPL1, VSIG4, MYO10, SDR9C7, CA9, ZNF683, MYO3B, FPR2, FABP7, SPP1, MPP3, CHRNA5, LZTS1, KRT17, CXCL6, HOXA7, PAPSS2, KLRG2, HOXC13, CST2, SACK1B, TEX101, APLN, PARD3B, COL6A5, HMGA2, IL1B, STAR, SOST, CXCL2, HOXA9, KLK8, FN1, SYCE3, USP18, IGF2BP3, PGAP1, CSAG2, TNNT1, UBE2QL1, S100A2, ITGAV, ZIC2, IL33R, CHRNA6, KCTD1, IRF6, DTL, BMP7, RGS4, FGF1, MOCOS, PPP4R4, ESM1, GPR87, VSNL1, KREMEN2, RSAD2, CD70, HAPLN1, EPCAM, ZNF488, COL8A1, COL17A1, STAP2, SSTR2, PRR5-ARHGAP8, CLEC4D, WFDC5, INHBA, RGS20, CXCL10, ULBP2, MMP3, COL10A1, TUFT1, GPRIN1, CLEC4E, KRT33A, TMPRSS11A, TNFSF4, KCNB2, PCSK1, MARK1, GKN1, IL36G, SULF1, S100A7A, CXCL3, INSM1, ANLN, COL7A1, SLC11A1, VCAN, PKP3, RBBP8, CLDN1, ERC2
Column: DataSheet_3.xlsx-deg-up-53819-symbol

Genes (137): FERMT1, ESM1, CXCL8, FGF1, RAD51, MYB, HRG, ASPM, PLAU, COL4A5, NOX4, CDK1, ILF3, ECT2, GINS2, PRC1, AURKA, TENM3, NUSAP1, LMNB2, CD70, MMP10, MMP1, ITGAV, TNFAIP6, RAD51AP1, KIF23, FABP6, GJA1, TMEM132A, SOX4, TCIM, PTGS2, MYC, DYNC2LI1, SAP30, KIF11, FJX1, PRSS2, CEP55, CUL7, ASPN, CENPU, LAMB1, DNMT3A, SLC9A7, LHX2, TPX2, B4GALT6, APOC1, BUB1, NPL, INSM1, MAD2L1, GAD1, HOXC6, ERCC6L, STAR, CDC45, VASH2, ADAMDEC1, DTL, MAPKBP1, HJURP, CDCA3, FAP, UTS2, GREM1, FSCN1, LPL, HELLS, MCM4, PSPH, NCAPG, KREMEN2, DHFR, BCAT1, GINS1, CCNB1, BIRC5, DGKB, SNX10, ATP2C1, SUSD4, COL17A1, TYMS, PMAIP1, WNT4, SPP1, WDR18, RRM2, ZNF74, TMPO, FN1, CCNB2, GADD45A, IL32, CKS2, CHAF1B, WNT5A, CXCL2, IGF2BP3, FOXM1, HCAR3, NAV2, DST, PLA2G3, CCL20, HSPA4L, CHEK1, TWSG1, CDCA8, CHRNB4, CST1, SGK1, KIF20A, SOCS1, GPNMB, TOP2A, MEST, NEK2, PCLAF, CDY1, POSTN, ROBO1, TTK, ARNT2, MELK, ASIC4, PBK, ADGRA3, IGFBP2, CCNF, GPSM2, CCDC30, GPC1, MCM10
Column: DataSheet_3.xlsx-deg-up-GSE13597-symbol

Genes (40): PTGS2, HOXC6, BUB1B, LAMB1, COL5A2, TNFAIP6, COL4A1, NDC80, RAD51AP1, PBK, CCNE2, ASPM, MMP3, BUB1, CCL8, STAR, GAD1, GREM1, LHX2, CXCL9, KIF23, CXCL11, COL1A1, CCL2, ZNF367, MARCO, NFE2L3, ZIC2, CXCL10, COL4A2, DTL, NUF2, PCOLCE2, NEDD1, CHI3L1, MMP1, COL22A1, MMP12, XG, GZMB
Column: DataSheet_3.xlsx-deg-up-MIX-symbol

Genes (1788): OR8B8, GPX1, TMPRSS11B, GPR37L1, SPINT1, TAMM41, PPP1CA, CYP4X1, SCAF1, REPS2, DNAH3, ERF, ANO5, SPRR3, EPHX1, EPPK1, ARG2, CDHR3, SYNPR, SNX31, GAS7, CP, CIMIP5, SCNN1A, PI4KB, TNC, ASIC1, DTWD2, SERPINF1, GSTZ1, LMAN2, TOGARAM2, NKTR, SHISA5, FAM81B, KLHL9, PON1, MGARP, PPDPFL, LAMTOR1, PYY, SERPINI2, FOXH1, SERPINA9, DMKN, PYGL, PAQR7, PRR15, CLIC1, DIP2C, RPL29, PLXNA2, HSPB1, BNIPL, ELMO3, SSBP4, IFNL1, RAB1B, AMIGO1, FGFR3, MS4A3, KIF6, MDGA2, TMC5, ZYG11B, RHO, SAXO2, SPTBN2, GARIN2, SLAMF1, CFAP43, TAAR9, B3GNT3, HAS3, TMEM54, UNC93B1, RGS11, DRC5, HPSE2, MRLN, NOP10, AFDN, CAV3, SPAG6, C6orf132, HRC, TEKT3, ZSCAN31, KIR2DL5A, C11orf97, FAM120C, CAPNS2, MCC, SERPINB2, NPPB, ALS2CL, ZMYND12, HEMGN, SGPP2, TP53INP2, HSBP1, TFCP2L1, SPATA32, SAXO4, TMEM79, IGSF21, SPATA17, CEBPE, S100A11, AKR1C2, NUP153, ABCB11, CFAP53, TMIE, ITGAD, SRPX2, CBLC, CCDC186, BFSP2, BRPF3, DDX53, TMEM231, PURB, TDRD1, LIPE, LOXHD1, SLC4A11, ZNF528, ELMO1, BICDL2, IKZF1, CHST6, PTPRZ1, PSG9, CCNO, RGS9BP, SERINC5, BLOC1S1, SCAMP2, PRSS55, STOM, ZNRF4, CKB, METTL27, FGF14, LRRC4, CCL26, SHF, RPP25L, DNAH7, XPNPEP2, FLCN, A4GALT, RNPEPL1, CCBE1, SCIN, DUOX2, EDA2R, CCDC61, CADM4, VILL, DDC, EDF1, HTR6, EVA1C, POLR2I, POM121L12, CAPSL, ADRA1B, SYTL4, GNG5, PZP, PTK6, DRC12, TFF2, ZNF784, RIT2, KLF5, RBP7, CCDC184, IGFBP2, OXCT2, PCDH1, SPAG11A, PRDM9, ARL8A, MUC20, ARHGAP1, TEX46, GJC2, TMEM214, MUC4, S100P, ALDH1L1, PIAS2, ABHD2, AGR3, TRAPPC2, IL1RN, TMED6, CLIC3, MANSC1, POLR2A, ETV2, CRIP2, POR, AXIN2, SH3BGRL2, SPSB1, RAB25, NOBOX, EIF2B2, TSC22D3, SPATA24, OPN4, MESP2, LMF1, P2RY4, OPCML, CIMIP1, TNFRSF13C, PNLIP, PAX1, RAPGEFL1, EIF3L, NME5, RBP3, IZUMO2, C1orf115, TAAR5, BHLHE23, PRSS3, SLC7A13, FLII, CORT, ZC2HC1C, ING2, C12orf76, VPREB1, KCNC3, CLDN7, CENPT, LRRC72, INF2, MYF6, CA12, LIG3, EIF4G2, SASH1, KCNMB2, MORN5, ACOXL, AMHR2, DCAF12L1, NOXA1, GCNT2, BCAS1, ARSA, GLIS1, SAMD15, TEF, CCDC88B, USP25, ANKUB1, CFTR, RPS11, CYP4B1, MYMX, WNT2B, FOSL1, CHP2, TXNRD1, TLE6, FANCD2OS, ERICH3, DOC2B, HOXD12, ZNF804B, MVD, NLRP5, WASF3, MB, MIB2, IRX4, MEIG1, TCF25, TNS4, OLAH, ST6GALNAC6, PGCKA1, DGCR2, STPG1, ATP6V0A4, SPTBN4, EYA2, TTC7A, PINLYP, RNF187, DLK2, FDXR, S100A16, COX6B2, TTC29, TMSB10, SERPINA3, NIPAL4, SUMF2, TP53RK, UQCR11, DRC1, NLRP6, MS4A5, DNAJC17, SPNS3, PCYT1A, GALP, VTCN1, APOM, GRP, MALL, TIMM13, RHOB, ECM1, PRR19, OR10C1, UPK1B, PHETA2, PCSK1N, GALNT9, SWI5, DNAH5, BRICD5, PROS1, PHLDB3, CIMAP3, SLC25A41, MLLT11, CDH26, VMO1, SELENBP1, SH3D19, EPS8L2, RASA3, ZNF662, TXK, ME3, GLUL, SLC5A2, MAN1C1, DNAAF3, BCL2L15, APOA5, AKR1B10, IRGC, ACAA2, DUSP18, CLDN10, CFAP206, KRTAP8-1, GPR6, DEFB1, MYH14, GRN, MGST2, DRC3, INPP4B, TRIM29, RMDN2, SFTPD, TTC21A, RAB3B, RAB11B, CDH9, AMELX, DENND2D, ZNF853, CLTB, SEMA3F, NR4A2, SLX4, SLC22A7, ROPN1L, TMEM120A, NYNRIN, RPP25, TFF1, PRKCZ, CLTCL1, MAN1B1, PRR23E, ZNF347, FGF22, PLEKHN1, NHERF2, SLC44A4, N4BP3, CXCL17, OPN1SW, BPIFB1, MGAT4A, TNNT3, SEMA4B, POU5F2, CEL, STMN1, NUCB1, OSBPL5, TGM3, CFAP68, CFAP126, BCKDHA, NRSN2, CIMIP2B, MAP3K9, DOT1L, ATOX1, S100A12, PRR18, CCDC17, TRIOBP, RPS17, HBB, SERPINB1, TRMO, TCN1, FBXW9, CMIP, PRADC1, MRPL54, ZFP28, KLK5, POLR3E, DENND2C, RPLP2, AK7, DHRS9, AKR1C3, MAP1A, CYB561D1, FAM229B, FOXC2, ASXL3, PLEKHO2, FOLR2, S100A7A, PRB3, UBXN11, PKD2L1, LYPD3, ADIPOQ, PLPP6, CXCL1, NMB, TK2, FBXL7, NHERF1, CASTOR1, MMP15, LMNTD1, ASL, METAP1D, SBSN, ZBTB42, SNAI3, PNLIPRP2, ZNF777, CD24, BMPR1B, OR2F1, BOK, LMOD3, ADGB, SHISA8, POU3F3, DPAGT1, CHST4, GPD1L, SNTN, AMN, CAMK1D, GAS2L2, SAT1, PHYH, SPZ1, RANBP3, GSTO2, BCL7B, MMP20, RBP1, TMPRSS11D, EDC4, CBLN1, SLC16A9, ADARB2, CYP1A1, IFNA5, CARHSP1, RP2, CES4A, WDTC1, GNAL, HYDIN, TUBA4B, FBLIM1, MRPL24, TSPAN11, MSANTD1, LOC400499, STOML3, CFAP300, UTP14A, ELMO2, DPM3, UQCC5, SLC7A10, PLAC8, GNG11, BSPRY, TIPE1, BCL6B, TPRN, ABHD6, EZR, BDKRB1, KIAA0319, KRT23, PPDPF, TSNAXIP1, ENDOU, ALDH3A1, C14orf93, BAIAP3, FAM216B, TPP2, KY, GALNT5, ZNF564, MUC5B, SMAGP, ASTE1, CPA6, TCTN2, SPEF1, CHMP4B, TMEM71, PLBD1, SYT9, PPL, NIPAL2, JUND, PSCA, TUBGCP2, PIH1D2, RIIAD1, MATN1, KLK6, R3HDM4, AQP5, SIX2, RBM34, RIMKLA, ST6GALNAC1, CIB1, METRNL, REN, FOSB, ZNF750, KDR, MC2R, SSH3, MS4A8, G0S2, TTLL9, CARD6, VWF, FOS, ZNF474, LAMP1, OR1C1, ALDH16A1, TPPP2, B9D1, CFAP54, RNF151, DMRT3, HAPLN4, PCIF1, ECHS1, MC1R, BNIP1, PPP1R13B, PKIG, PRR15L, NEK10, LRRC46, LRRC73, MCF2L, SLC1A1, LLGL2, DNASE1L1, UPF1, ERICH1, PDE6A, FES, DHRS1, TMEM130, ALAS1, IFT172, DNAI1, DHDH, NIN, ARMC2, ITGA9, MIXL1, SLC15A2, KRTAP4-4, SCAPER, FBXO15, PTPRT, GDF15, PROM2, ZNF608, SLURP1, IL16, KCNK10, CALM1, C1QTNF12, NACA2, SLC5A4, CYP3A43, SPRR1B, CES2, SLC26A8, TRPV2, TWIST2, ARHGAP23, GALR2, MT1G, LDLRAP1, ATP5ME, SH3RF2, TNFSF8, CAPS, LDHD, TMEM53, SLC6A14, CHGA, MSI2, UNC93A, LIAT1, SMPX, KLF1, COX7B, SPATA31F3, LHX1, DYDC2, C10orf53, RDH10, RBPJL, HINT2, CYP24A1, FKBP1B, PPP1R36, C5orf63, CSGALNACT1, SACK1A, ADIRF, HHLA1, PALM3, ADH1C, MDH1B, ABCG2, ADH1A, TRIM31, RPL38, TUBB4B, CALY, LRG1, ANHX, IL23R, ASCL1, SMIM22, CERS3, CFAP90, COX7A2, GLI3, TEX28, TPRG1, ERICH6, PLEKHA6, PCDHB8, LRFN3, SERPINB4, GDA, CBARP, BAIAP2, TBX2, ALG1, NFATC4, ZNF736, C4orf17, SACK1C, GSK3A, CCDC63, GLI1, SLC60A1, RAB3D, TMLHE, BSG, ALDH3A2, REEP6, TMEM217, KLK13, GNG4, RSPH1, ARMH4, CCL28, TGM1, PRSS21, MTHFSD, OTOS, TF, GPR15LG, C5orf58, VSTM2L, KNDC1, FAM149A, ZP2, IFFO2, C16orf95, NRG2, SCOC, SMLR1, YBX2, SLC13A4, PTPN23, PPFIA3, CLCN1, ERLN, USH1C, PRMT2, PHEX, P4HTM, SYT13, ID1, SPRR1A, SRRM1, MLPH, SMIM32, DNAH12, DNAH11, SOX15, IL17RE, DECR2, LPAR5, TSHZ2, RGS22, ILDR1, DYNC2H1, ZNF208, ZNF219, VIPR1, OR7C1, C19orf33, MAPRE3, MAPK12, SLC2A1, POLD4, CLCA4, FANK1, KRTAP4-1, CYBA, CDHR2, ZNF350, CSTPP1, LMTK2, BEAN1, NFIC, PGF, CCL27, S100A8, GPX2, MED25, NNAT, TULP1, ZMYND10, IHH, SAMD13, MTNR1B, MED16, GPR26, PACSIN1, GGT6, CPTP, HPD, C20orf173, PRRG4, RAET1E, ATP6V1D, ZNF296, OR2F2, SLC23A3, NR4A3, MAGI1, SLC34A2, EYA4, CLCA1, TAAR2, MACC1, TOB2, PLEKHG6, PPIC, ARSI, IL33, SPAAR, NUMA1, MPZL2, CEACAM7, MAP3K2, ZFPL1, NSG1, CDC42EP5, SNTG1, POLR1B, CCDC38, NAPRT, RSPH14, ZBTB7C, PF4, ARHGEF37, SERPINE1, MAGI3, TSPAN9, LRGUK, ANXA11, SCNN1B, TPSAB1, CFAP184, PCDHGB5, ZNF677, XKR6, TM7SF2, KLK15, FAM81A, SMIM5, GPR88, ZNF444, NDUFA3, CLIP1, AP1G2, SLC6A6, IGFBP6, GPRC5C, SYNE4, BAG3, RNF17, ANKRD45, PEAK1, C2orf81, PKP3, SELENOW, MCU, SPATA4, GTPBP1, MRPL4, PTPA, ORC1, ANO7, C11orf16, SART3, DNAH9, DRC10, PHETA1, CES1, SLC18A2, SIGIRR, SCGB3A1, TCEA3, GPR146, MYO15A, ST6GALNAC4, SIAH3, RRAD, E2F4, EXPH5, UBR4, LRP5, ARMCX6, SLC13A3, HEMK2, SIX1, FABP5, RNF31, CAP2, ATP6V0C, CCAR2, HDAC11, PTBP2, FAM110C, RBKS, TMEM95, GRAPL, AP1M2, CYP2F1, TTC22, IFNA4, KCNJ5, YIF1A, FUT3, OCM2, ATAD3C, PLB1, RBM15B, MRAS, BTNL2, SFN, RGR, FAM221A, BTBD6, FOXD3, GNG12, CIRBP, KCNJ15, CYB5D2, OLIG2, CLDN19, B3GALT4, RDH12, TZMP1, EPB41L1, SPACA9, PCP4L1, NOX1, SPIN4, CLDN17, EFCAB12, OR51B4, NMU, DNALI1, NDUFB1, S100A10, PCDHGB6, TMEM63B, PI3, MTUS2, SLC16A7, LRRC71, CST6, CIMAP1C, KATNB1, RPS27, GLOD5, CLIC6, NRAP, DTX3, TAS2R45, GFI1B, IVL, STEAP3, KLF6, AK1, APOBEC2, DUOXA2, OR1J2, TLX2, AQP10, C21orf58, MOSPD3, SMPD3, SPMIP11, PLEKHH1, GIPC1, IQSEC2, BPIFB4, CFAP299, SGCA, TST, CEND1, SERPINB11, CFDP1, IGDCC4, ECI1, BCL2L1, CYSTM1, TTBK1, GSTA3, EPAS1, GRM5, IFRD2, B3GALT6, GTSF1L, SRRM4, PPIL6, CHL1, TMSB4Y, ANO2, IMP4, MAPK15, KRT4, MYOF, DUOX1, CYP11A1, OMP, ATP5F1E, TMEM141, ADAM15, PCLO, FHL2, BARX2, KANK3, TGM2, VCL, CH25H, MROH8, RNF180, SLC33A2, VWA3B, SYT3, NPRL3, MUC1, SOX4, NLGN4X, EMP2, TEKT1, ORM1, ZNF821, TEKT2, TRIM63, TUBB2A, VSIG10, CHRNB4, SLC12A6, EPHB3, CRAT, PIERCE1, BTBD2, SSH2, SLC6A20, GPR15, COA4, SARM1, AGPAT2, EPS8L1, ERP27, CALML3, COBLL1, COA3, PTCHD4, NECTIN1, PLLP, MVP, CRIP1, IL18, CLYBL, SKIC3, MYRF, MPP7, INAVA, SLC47A1, PLEKHS1, CFAP45, RARRES1, R3HDML, ELL3, LOC100288966, GUCY2D, IL17F, OCEL1, DSCAML1, KRT7, ITGA2, CNFN, PHF10, PVALB, CAPN5, CDS1, CYSRT1, MPHOSPH6, SIL1, PDP1, C16orf46, VN1R5, EFCAB10, UBTF, C1orf210, C6, MGAM2, TBR1, SOX7, TERT, DOCK2, DHCR24, TM4SF4, PACRG, OSCP1, KLK7, CWH43, F2RL1, DPYS, CRYM, USP29, MUC13, TXNDC2, TXN, TPPP3, RHOV, CEACAM1, NEK5, MID1, JUP, BMP10, DAW1, THAP4, CLCN3, CHAD, GSDMC, PSMD8, WFDC6, RTP3, ZNF354C, HS3ST3A1, BRINP1, SH3GL1, USP4, ABTB3, VRTN, NAF1, ANGPTL3, C1orf226, BRDT, GLYCTK, CIB2, NACC1, CCDC182, KLC4, ATP10A, CROCC, FMO2, CDK2AP2, LRP10, TRIM65, CD59, ASXL2, PTGR1, KIAA1217, PPP1R13L, TMC4, PNLIPRP1, ARSD, METTL17, HADH, ANGPTL4, HSD11B2, SACK1H, PER2, KRT3, SREBF1, PRSS27, HP, RAB17, GOT1, TRPT1, CEACAM6, S100A5, ESAM, TP53TG5, NTN1, PHTF2, SULT2B1, KLF8, PEX19, SLC35E2B, INTS5, NEUROG3, SPAG8, KLHDC8B, SLC22A4, PI16, C1S, LRSAM1, ZNF415, DUSP22, SPNS2, LRRC10B, ATOH1, DCXR, UBASH3B, SUN3, TSPAN1, KLK11, UPK1A, IL20RB, ALDH7A1, CCDC172, GSTT1, FHIT, HTR3B, PALMD, SZRD1, MGLL, TYRP1, PLK5, EPB42, ENPP7, LRRTM1, SLC2A10, CACNG5, S100A9, DUSP7, ANAPC15, ADH7, RBBP8NL, ONECUT2, SSR4, TYSND1, RNF212B, FMC1, KLHDC7A, GJB6, KLF4, ZNF185, MAPK8IP1, ARSF, SELENOP, TP53I3, LPO, SERPINB3, CHRD, GCNT3, NGEF, F12, NPTX1, CAPN14, TMEM125, SF3A2, TMED5, KIAA0825, CATSPER1, B3GNT7, VAPA, CSMD3, CLCA2, EEF2KMT, TMEM63A, KRTAP9-9, SGMS2, PRRG2, KIAA1328, RHBG, APOO, RAB7B, MRPL57, CFAP96, ROGDI, CRCT1, COX6A1, OGDH, DOK5, DBH, ZG16B, BDH1, SDR42E1, PTPRN2, MAST1, MPL, CABP1, CXXC5, CHST9, DEGS2, DSTN, PSD2, PSMG4, MAP1LC3A, SMIM21, CCNA1, SMPD2, CSNK1E, GLIPR2, ELF3, SLC51A, RAG2, LRRC43, XPR1, EPHA2, CDC42, CPLX3, PRICKLE1, ANG, TRAK1, LGALS12, SLC39A2, PGBDF, MINK1, ERBB2, GNA14, PRSS33, MTF1, SYNGR1, HRH1, HES2, KLK10, LY6K, ANKRD35, SCGB1A1, ZC3H11D, ARF6, C7orf57, FBXL18, KRTDAP, HDAC6, DHRS3, C9orf152, C1orf116, FSTL5, ADGRF3, MTX1, SYT8, TUBA4A, ATP13A2, RABIF, HTR1E, ATP6V1G1, KRT14, CACNA1G, CR1L, ACD, KLF3, LNX1, NIM1K, TSLIG3C, SMDT1, S100A6, MOB3C, BCL2L14, DCDC2B, VAMP5, CAMP, CFAP221, ANPEP, OSTF1, MUL1, TLN2, FHL1, PHYHD1, CRYBG2, RSPH9, GPX3, ENKUR, LGR6, PDLIM5, ABHD14B, BTC, SDC1, TEX35, FAM3D, HRH3, RBPMS2, TMEM184A, STYK1, TAS2R8, CPB1, NHLRC4, MYO15B, NDRG2, SPINK2, LY6D, SBF1, ARSK, GABRR2, KRTCAP2, CASP14, MAPK14, GM2A, TSACC, ZNF442, LTB4R, FLRT1, HSPB9, PLEKHF1, MGAT5B, VNN1, AGPAT4, SERPINA5, GSTP1, EFCAB11, OSBPL1A, MRPL21, PDZK1IP1, DUSP23, TRAPPC5, VWA5A, RNF208, CFAP161, PAX9, CLCN4, FGFBP1, GBX2, EHD3, PPP1R3C, HES4, ARMC3, GPRC5A, SPINK7, CRABP2, RAB31, GLYATL2, CST8, APRT, DNAI2, ALDH3B2, CHCHD5, PIP, MAGEA8, AVPR1A, SPMIP6, SLC13A5, CXCL14, AKAIN1, BAG1, PHYHIP, FAM107A, IP6K3, ZBTB7B, GIPC2, ERCC1, CCRL2, GALNT16, PRDX5, ENKD1, PIGR, SFXN5, ZBTB45, CARF, KRT80, AGFG1, CACNA2D2, CTSD, STEAP4, MGST1, AQP3, HNF1B, TPT1, SPA17, MAL, UTS2R, CD55, DDX3Y, SLC46A1, DHRS12, PLCD3, MBD1, GPT2, ATP2C2, RPRML, MCL1, HTR3A, WDR72, CGN, CCL24, PITPNM3, KCNRG, MEFV, GJB2, FAM124B, P2RY2, LHPP, GOLT1A, LMTK1, HES5, ARHGEF4, TSPO, METTL21C, KRT13, FUT2, LRRC23, TREML2, MT1X, SAP30, PRPF31, C11orf42, FGFR4, TAAR1, TXNIP, MUC16, GPAT2, FOCAD, MTMR14, ATP2A3, LMOD2, BLTP3B, WFS1, EPS8L3, HCFC1R1, TCF7, SYNC, NGB, URM1, PALD1, ITGAX, MEIS3, MUC12, BEX5, TMEM220, CIDEB, NDUFA11, COCH, WBP2NL, CNKSR1, PPP2R2C, REG1B, SNCB, MYL12B, TTC9, PLAT, COQ6, SCEL, PBXIP1, GADD45GIP1, TDRD10, CRNN, KRT6B, TRNP1, EVPL, CEACAM5, GPRIN2, NCOA1, IQUB, ASB13, HYAL1, TMEM45B, RNF39, ZFTRAF1, HSPB8, DMTN, KIF9, SERPINB13, RAB38, VARS2, DMRT2, CITED4, DNAH1, SLC27A4, ARMH1, DYNLRB2, KRT24, CDSN, ABCB5, APBB1, ATP6AP2, SCGB2A1, FAM43B, PAX3, SCG3, NDOR1, TMPRSS4, MCRIP1, ALOX15, DHX32, DTX4, CRTC1, SLC6A19, COL20A1, TUBA1A, THRB, AGR2, ANKMY1, SDR16C5, FZR1, RIBC2, ATP6V1A, TATDN2, NRGN, POMK, C1orf87, CD7, OR10J1, INO80B, FOXL2, IZUMO4, LCN2, CLU, CTSW, MAOA, GAB4, LIPC, ITGB4, STAB2, ELAC2, ETHE1, LIPH, SLC13A2, ZNF524, LRP2BP, GAN, TMEM150A, GLB1L, ECEL1, CFAP70, SALL1, KRT78, BDKRB2, CCDC22, TRH, SLC22A8, STK32A, CORO2A, XYLT1, PNPLA5, MS4A15, LUC7L2, NBEAL2, HHLA2, DLG4, SHANK2, KIAA1958, TLCD2, CEBPD, SPATA18, CHRM1, CCDC80, MAPK3, C10orf95, EPN3, VAMP2, CDKL2, TMEM225, OR1Q1, CYP2S1, EHF, FLYWCH2, LZTS3, TFF3, OAZ3, KRT31, MROH7, FOSL2, WDR38, MTSS1, RSPO1, ENPP4, THRSP, BLVRB, PEX39, GPN2, KRT18, OPLAH, GARIN1A, GTF3C1, KCNK7, CYB5R2, LPCAT4, ZNF629, MMP24OS, IRGM, KGD4, MSMB, F3, PITX1, FOXC1, SH3BGRL3, CPNE7, PITX3, CRB1, RHBDL1, TOR4A, ELOB, TBC1D22A, DKKL1, ADAMTS6, IGFBP4, CCDC81, OR5J2, KIF1C, EEF1A2, SHISA3, CHML, NOTCH3, HSD17B8, KLHL31, TMBIM6, KLF9, RGCC, ZDHHC19, KLHDC9, JMJD8, SPRYD3, MT1E, HYI, ALKBH4, CDCA7L, POLR2J, CHCHD10, RHCG, LTF, FOLR1, SPAG17, UBXN10, MAP3K19, CCDC137, MBD6, ENG, KCNE3, GSN, TMEM190, ZC4H2, RPS29, PHACTR2, OTC, SLC52A3, S100A7, KAZN, MXD1, LYNX1, GRIN3B, TIMM8B, CFHR3, SLPI, TCF7L2, PDC, ZBBX, XRRA1, MSRA, TUBB3, IL27, ISY1, PTPRH, NUBP2, PKHD1L1, PRM2, AMDHD1, ERVW-1, COMTD1, SPINK5, FAAP20, ZNF517, PLEKHG5, AHNAK2, JHY, ANXA1, CPNE2, CCDC169, CHPF, DPCD, SLC2A4, AKAP14, HOXB4, MOK, ACP2, RBP2, ARL4D, DOCK3, LOC100129098, MLYCD, RCBTB2, MSLN, MKX, ATP6V0D1, RPL27A, CSTB, P2RY1, TPD52L1, TRADD, GFER, VAMP8, TPCN2, LOC730098, FOXN4, CCDC60, EML6, RNF183, SLC23A1, TOX4, MRPS7, DEFB124, MS4A12, DOK4, RSPH4A, UQCRQ, RBM24, DUSP3, SHISA9, STAC2, KIAA2012, LHX5, TOX3, S100A2, ASS1, NUP210L
Column: DataSheet_3.xlsx-deg-down-34573-symbol

Genes (226): ALDH1L1, HTR3A, MNDA, ALDH3A1, VSIG2, KRT4, PROM1, CRYM, NFATC1, WIPF1, CYP4B1, CCL19, SIPA1, SKAP1, PRSS21, IL16, CFP, CD37, IFT27, SERPINB7, FUT7, COTL1, RSPH1, CYTH4, PLA2G2D, SCGB3A1, AQP3, SMPD3, SLPI, CCL22, KLF2, KIF6, TNFRSF13C, RPE65, MSLN, SIDT1, LY86, EFHC2, CD72, KLRB1, DNAI7, IRF8, ACAP1, MEF2C, KCNK17, RHOH, CHI3L2, HAS1, WDFY4, FRZB, SLC25A23, HINT2, GNG7, CLEC4A, MMP9, WFDC2, CCR7, P2RY10, KRT13, RRAD, SLAMF1, CD1C, BLK, RARRES2, TEKT1, FOXJ1, TNFRSF17, ANGPTL1, SIRPB2, OLIG1, CPNE5, BPIFB1, GFI1B, LTB, SPOCK2, ASB2, PSD4, PPP1R17, CAPS, UTS2R, CST7, SLC35G5, CNR2, LCN2, SLA2, KRT23, P2RX5, CYP2F1, STAG3, SPAG6, RAB33A, ATP12A, SUPT5H, RASGRP2, TFEB, LTF, ROPN1L, RAB3IP, ABI3, CD48, EVI2B, HLA-DOB, FOXP2, IRAG2, ADRA2A, CD22, SMC5, BCAS1, LGALS2, P2RY14, TUBA4B, PTGDS, RGS13, ALPL, GPRC5D, DPT, SAA4, SP140, GPR183, PIGR, CDH26, TCF7, RNASE1, MS4A8, TNFRSF13B, MFNG, DNAI1, ATP2A3, PLA2G10, SELL, SIGLEC10, ALOX15, IL24, SCGB1A1, HLA-DMA, DUOX1, PLCG2, DPEP2, LST1, FGD3, RIPOR2, KRT14, UPK1B, CHST9, CARD11, UBASH3A, POU2AF1, MUC20, CD180, CD53, LAT2, CCNA1, S100P, IKZF1, SLC44A4, PARVG, BTK, PECAM1, P2RY12, GNGT2, APOD, MED7, RAMP3, MFAP4, S1PR4, CD6, PTPRCAP, FXYD5, MAP4K1, CD5, CD27, GMIP, VWA5A, AGR2, VPREB3, RBP5, TMEM204, SPIB, CR2, PLEK, SLC27A6, IKZF3, ZMYND10, CCL21, SELP, FAM3D, ZNF571, FAM13C, RAB37, CLU, OSBPL10, FBXO25, CD19, SPARCL1, CXCR5, ADCY4, ADIRF, KIF9, CH25H, PRB4, CXCL14, LRRK1, DTNB, ITGA8, FCER2, GPSM3, PIERCE1, DHRS9, MSMB, STK10, ST6GALNAC1, CEACAM6, SPATS1, LY9, ARHGAP9, SLAMF6, MS4A1, HSPB8, SNX22, TIMD4, PPP1R16B, GZMK, CD4, PTPN6, GIMAP5, FOLR2
Column: DataSheet_3.xlsx-deg-down-GSE40290-symbol

Genes (580): SLC22A3, HHATL, CD163L1, C6orf118, LYPD2, TIMP4, GNG7, ADRA2A, DNAH3, MAOB, OSBPL10, RCSD1, DAZL, EFHB, LRRC43, COCH, AFF3, CD22, CMA1, DTHD1, RBM24, MORN5, TCEAL2, C11orf16, RAMP3, CLEC4C, PRB2, MUC5AC, WNT16, CYP2A7, MYOC, CLXN, LTK, FCRL2, PCDH20, RBM20, TMEM190, GP1BA, CD37, ADH1B, CCL23, CIMIP1, NTRK3, STATH, DNALI1, CD160, C22orf15, DES, SPAG6, IGSF21, TNFRSF13C, CTSE, C3, CR1L, ZNF667, NR0B1, POU2F2, ADCY2, KIF6, PCDHB5, DOCK3, GPR162, MYOT, PXK, RGN, SELP, TSPAN7, MADCAM1, HTR3A, PLN, SIDT1, FAM107A, NCR3, CCNA1, DNAH9, SLC16A7, HHEX, FCAMR, CFTR, TTC9, DYDC2, TPPP3, SAXO4, EBF1, AGBL2, CPA3, SPATS1, DNER, CCL21, LDLRAD1, KBTBD8, AKAP14, ZNF135, TDRD10, MUC4, DKK2, SLC27A6, IGSF10, MS4A2, SLC22A16, ANO5, CWH43, NPFFR2, CCDC17, GSTM5, PCDHA11, GSTA3, BTG4, CRIP3, RSPO1, SERPINA9, ABCC6, IQUB, KCTD19, ANKUB1, GPM6A, C22orf23, RASGRP2, RGS13, KLHL14, PNOC, ABCA6, SPATA18, FCER1A, ZMAT1, SPMIP6, CCDC81, KLK1, PPP1R3C, IRF8, MFSD6L, CHST6, LY86, ATP2A3, CDH26, JAM2, WFDC2, VWA3A, TSPAN8, CBLN1, POU2AF1, RIBC1, ROPN1L, TIMD4, PSCA, FILIP1, TSNAXIP1, SCGB1A1, DUSP26, TNXB, SPAG8, TBC1D10C, CTSG, ABCB4, STAB2, DZIP1L, GNA14, RERGL, HVCN1, KCNJ16, DRD1, BLK, CEACAM6, AK7, STAG3, CCDC60, TCL1A, EPCIP, TMEM213, CD1D, LRRC46, LGI1, DHRS9, SCUBE2, SPATA4, SRD5A2, C7, C1orf87, ATP12A, DNAH5, CXCL17, CD72, LONRF2, DCLK1, HPCAL4, TNNC1, PIERCE1, PTH1R, RARRES2, TXK, CR1, NME5, MYO7B, ZMYND12, CH25H, TBX15, DSC1, FGF20, BACH2, PGCKA1, GLOD5, RIIAD1, DRC2, PTGFR, PROM1, GAS2L2, EDN3, SELL, TEKT2, SMAD9, SPAG16, SCN7A, CORO1A, ATP1A2, DPT, LAMB4, DYDC1, DNAI1, FMO5, SUSD5, GABRA3, ASPA, STMN2, CRYM, PCDHB15, SLC32A1, MFAP4, ITGAD, DNASE1L3, AGR3, DNAH7, HTR2A, SELENBP1, RAB3C, FOLR1, FOLR2, EFCAB6, ALDH1L1, HP, HSPB2, APOD, ABI3BP, DRC11, DLEC1, ENKUR, FCRL4, ASB14, TMEM156, SCGB3A1, GPRASP1, FCER2, SYBU, SP5, FCRLA, COBL, CARD11, NAPSA, PRR4, ZMYND10, CYP4B1, PKD1L1, TMEFF2, DPPA4, TPSAB1, FOXJ1, ECT2L, ADH1C, CA3, CD1C, SGCG, SLC23A1, LTF, TNFRSF13B, CDH19, TNNC2, KRT27, TREML2, FHAD1, CHL1, CR2, C11orf21, LRRC36, SMOC2, ARMC3, MEOX2, AGMAT, ZBBX, GFRA1, SGSM1, NAP1L3, MB, OGN, EFHC2, MYH11, CD5L, PPP1R36, PLD4, ANKRD45, GJB1, KCNH8, HSPB7, SLC38A11, ROPN1, ADAMTSL3, RBP5, DRC12, ENPP3, MEF2C, NPTX1, KCNB1, PEBP4, LRRC34, LRRC23, MSMB, DYNLRB2, KCNMB2, ZNF257, CLEC3B, CD52, MYCBPAP, FHL1, PTGDS, SORBS2, USP44, DNAI2, LRRC71, TLR10, TMCO5A, FCRL1, GP2, CACNG6, ASTN1, ART4, ELL3, STOML3, PHYHD1, CD79B, SNTN, TSPAN32, TMEM61, CHGB, DOK7, PHEX, TSPAN19, GDA, CCDC78, S100A1, C6, SPINK2, SORCS1, PIH1D2, PRELP, C1orf115, PRB1, ABCA8, NLRP4, RRAD, IL16, CCDC39, SHISA3, TSPAN1, PHACTR1, ZG16B, CLIC6, KRT7, TTC21A, DNAH12, CDC20B, DNAH6, CC2D2A, F10, LRRC10B, ITIH5, FGF7, SOD3, CADM3, BTK, CAPN9, UBXN10, NR2F1, KNDC1, KLF2, UPK1B, RXFP1, RBPMS2, GPIHBP1, CX3CR1, RSPH4A, CAPS, MYRIP, BPIFB1, CNR2, SGCA, STAP1, RSPH10B, CLU, GSTA1, PPP1R42, CNR1, MSLN, EDNRB, VIPR1, ABHD12B, FCRL3, TMC5, SLC26A7, FAM47E, CHST9, FRZB, PIGR, CCL14, VIT, CHI3L2, KLRB1, PLA2G10, RP1, CUX2, PI16, FER1L5, LRRN3, SRPX, HSPB8, FAM3D, C7orf57, DMRTA1, GABRP, CAND2, RAI2, AQP5, ANKFN1, SPEF2, CAPSL, TCP11, CFP, CDO1, TEKT3, CHRDL2, SLC7A10, CIMIP2B, AK5, ASPG, CD180, SLC44A4, GSTA2, SHANK2, ANGPTL1, MS4A1, ASXL3, CDKL2, ADH7, TTC29, FBXO15, C16orf89, WDR38, FOXN4, RIBC2, TFF1, ABCA13, CARNS1, KLHL34, RALGPS2, NXF2, GUCY2C, CXCL12, IGFALS, RSPH1, ZSCAN18, SAA4, CRLF1, AMY1C, ST6GALNAC1, CCL28, RAB37, AIRE, IL33, TRAF3IP3, LRRIQ1, GAPT, CETP, SPATA17, SORCS3, NEK10, TFF3, TPO, PTPRCAP, GSTA5, MUSTN1, TLR9, HYDIN, HDC, NME9, AICDA, PIP, RGS22, PYGM, TMEM132C, CRISP2, CES1, ROPN1B, SCGB2A1, HPR, MAP6, DRC10, FXYD1, BCAS1, C12orf42, KHDRBS2, SOSTDC1, BANK1, CKMT2, SEMA3E, NLGN1, FMO2, CLDN10, WDFY4, SERPINB7, BTLA, TTLL10, CBFA2T3, DNAH10, MOGAT2, BEX1, PPIL6, PZP, TRIM63, LYL1, DPEP2, FRMPD2, ITIH3, DMRTC1, CD19, ANKRD55, PLCXD3, ZNF439, TEKT1, GFRA2, PON3, AGR2, RORC, CHP2, PRKCB, CDHR3, KRT222, SERPINA5, PLA1A, CA8, ADH1A, PAX5, GDF10, SHE, VTCN1, AOC3, DNAAF1, CYTL1, CYP2A6, WFDC6, MUC16, NPY1R, VAT1L, PKNOX2, LY9, KRT4, PRH2, KLHL32, DMBT1, CIMIP6, TCF7, NEIL1, RFX2, MMRN1, ZFPM2, CXCL14, BAIAP3, GPR18, CHST8, KIAA0319, PLEKHH2, ATP2C2, FAM81B, VPREB3
Column: DataSheet_3.xlsx-deg-down-53819-symbol

Genes (117): ALDH1L1, TOX3, LPAR1, ADGRF1, ERN2, GNMT, TTYH1, VILL, MUC16, SELENBP1, CCL19, SIDT1, SLC22A3, PTGDS, BPIFA1, CLCN4, BLK, SERPINA3, MT1M, LPO, FOLR1, ACKR1, LTF, PRB3, PTPRN2, PIGR, TFF3, SCGB2A1, HP, TMC5, CYP2F1, KCNQ1, COX7A1, GJA4, PTGFR, DMBT1, RASGRP2, NPY1R, MYH1, PRB4, CHRDL1, LCN2, SIX1, TSPAN8, TCEAL2, DNALI1, UNC93B1, MSMB, LRRC31, PIP, CCDC170, AGR2, ZNF639, MTA2, PLA2G2A, ANG, SCGB1A1, WFDC2, SLC44A4, TAGLN, SIDT2, MSLN, MUC5B, ADH1B, FOXJ1, KCNN4, NKX3-1, CLDN10, CHI3L2, CR1, C7, AZGP1, CFAP46, ATP2C2, CR2, TPPP3, ADRA2A, SLC4A8, CFAP45, MOG, ASRGL1, SLPI, SPAG6, CAPN9, TFF1, TCN1, PROM1, NHERF2, ELF5, FUT2, CXCR5, SORBS2, AQP5, MSX2, ACSM5, PRB1, DEFB1, TSPAN1, RNASE4, CLU, CRISP2, CRISP3, PLEKHB1, GALNT12, MVD, ATP2A3, CLXN, FUT7, STXBP6, CFH, SLC26A2, TF, CYP4B1, APOD, C1orf115, SERPINB7, STATH
Column: DataSheet_3.xlsx-deg-down-13597-symbol

Paper: PMC11157084 (part 3 of 4)
